Source: Rummagene, which extracts columns of genes from supplementary tables. Genes are given as human symbols even where the study used another organism, and not in the table's order.

Genes (1182): SZT2, LYSMD4, ATP9A, GRB14, SRSF1, RNF130, ATG16L2, PSAP, SPMIP5, ARPC4, PANK4, RAB40C, CYP4A22, SLC12A9, CDH11, CYP2C8, TRAF5, CPA6, KCNJ9, ZNF266, PSG5, DENR, HSDL1, CALML6, CLIP1, LHX4, DDX11, QNG1, PI4K2A, THUMPD2, KLHL2, TCF20, LTV1, PGBD2, SLC24A2, TNFRSF18, USP39, RBFOX1, TMEM176A, GTF2IRD2, CD300C, FKBP3, NDUFA10, UGDH, GSTCD, PABPC1L, PCDHGC4, CHTF18, FAHD1, GOLGA8N, RAB5B, CEP95, C11orf98, NOSTRIN, TF, FAM110B, FAM86B1, FAM178B, SLC20A1, HOXA7, PLIN3, GDA, RNF138, PRDM2, CEP41, ZNF335, CLIP4, NPAS4, EZHIP, APC2, DUS3L, DGKB, GPR146, TBC1D3H, PEX11A, PPID, CPNE8, JSRP1, ITK, RBFA, SRSF7, SULT2B1, LIMD2, CDAN1, IL13RA2, STX6, LRIG3, TRABD2A, RALA, RELCH, GOLGA8K, ASTN2, CLP1, MST1, IFT140, PYY, PNKP, DPYSL5, ZNF512B, CSGALNACT2, CWC27, KRAS, SPAG4, ORMDL2, CATSPER3, ZFYVE1, CHRNE, FCRL3, SLC2A3, GSTM4, RBBP6, TGM3, SHISA8, ARHGAP40, GUCY1A2, HLTF, IRAG1, H2BC18, FCRL5, RAB40B, NBEAL2, LYRM2, PCDHGA8, GPR68, ZNF195, LCMT2, PDE2A, SRXN1, GPR107, ILRUN, APELA, SMTNL1, HHLA1, ZNF346, PLBD2, RAF1, ASXL1, SNAPC1, FGF23, PCNA, ARMC9, RNF215, MMP16, ELAVL2, PGA3, CLEC4M, UBE2V1, C1orf216, ANKRD36, POLR2J3, PIANP, METTL17, CPSF1, GPAT3, ATP8B3, CREB3L4, ZACN, MAS1, TENT2, MSANTD3-TMEFF1, SEMA4F, DMAP1, EGR2, TESMIN, ST3GAL2, RNF222, YWHAG, ATP2C1, DNAAF1, DRICH1, DCAF12, AAGAB, CYP51A1, NMUR1, ARRDC1, TMUB2, RASGRP2, RGL1, EGR1, IGSF21, MEGF9, RAB14, GTF2IRD2B, FUT1, NBPF19, INPPL1, CDH5, NEK4, KLHDC8B, ABHD4, CRAMP1, CCND2, MYO16, ATP6V0C, ZNF8, PARS2, ARF3, ARPC4-TTLL3, ITPKA, ZNF600, STRN3, SIX1, FAM220A, WDCP, STARD9, DYNLL1, CHI3L1, FST, ADAMTSL1, KCNE4, PRAM1, PAH, RDH11, COL19A1, LRRC75B, ERG28, ZNF692, NPIPB12, ZFAND2A, MTCH2, ITGA2B, LTC4S, CEP19, DDX27, TRUB1, BLZF1, CERK, SHISAL1, LZIC, S100A6, RHOA, SYTL1, FHIP1B, PLAAT1, LRAT, HLA-DOB, GABRR3, GEMIN7, MAX, SLC25A24, CCDC170, DECR2, PHLDA3, NKAIN4, IFIT5, TUSC3, THRB, ACSF3, MYH13, CCDC183, SLAMF1, C1QTNF9B, SNRPN, SLC22A14, FAM222B, SLC4A9, ECHDC2, AMT, OSBPL8, CST2, NKIRAS1, BRME1, FAM180B, NSL1, MYO3B, MYLIP, MINPP1, ITGB3, SLC43A2, SSC5D, ENSA, APLP2, PTBP3, LYPD5, CETN3, GNPDA1, ARMH3, CELF2, SLITRK5, UBE2Z, COMP, PSMD1, CCDC154, FER, MACROH2A1, TBX1, ACAN, CABYR, SYT15, RCOR1, PLA2G2A, CTSZ, ARPC5, LENG9, MR1, NPIPA7, ATP6AP2, MYH11, VOPP1, SFTPA1, RASSF8, RAB23, GOLGA8B, SULF1, CLASRP, TMEM221, SLC17A6, CPSF6, ACSM6, GLRX, NAP1L1, KCTD10, SGSM3, NOD1, ENOX2, DNASE1, CMTM5, LIN54, PCBD2, MALL, C12orf75, CPOX, UBA5, FAM76B, SEC14L4, H2AC8, GCLM, SYNDIG1, SLC16A6, CXCL11, DKK4, PLRG1, PLEC, ABCC10, PAFAH1B2, GCNT3, GLYATL1, ZAP70, GABRA4, ABHD1, SNAPIN, MS4A8, FSTL4, TSPOAP1, GNG13, RCN1, LARGE2, TADA2A, HTATIP2, EPX, GSR, ASPH, KIF26B, CES3, VIP, NAA16, MYB, SPOCK3, TMCO4, STK11IP, NPIPB2, SOX2, FDFT1, NCAN, RAB10, TRMT1L, LINGO3, NOL9, INTS14, MRPL19, DESI1, SPDYE6, FTL, ANO4, SRPK3, CHAF1B, FOXI1, NRIP2, ZNF79, RBM47, PRPF4, PSMD11, ABHD11, STAM2, DRC8, ERMP1, DHX58, GPC6, MRTFB, SALL1, TBC1D16, ACTR8, GLS, CSF2RA, GRP, GALT, GLI4, METTL25, MEF2B, PRKD3, SMS, ZNF714, HTRA4, CDK5RAP3, MAL2, TMEM45B, TBX18, ATP9B, SRSF6, TTC16, COL6A6, SLC10A4, PCDHGC5, STBD1, LOC102723475, MBP, DLEC1, IL24, BTBD9, TFF3, TSEN54, HID1, LMTK1, OLAH, HOMEZ, VCP, DCHS1, CCNL1, GPT, TPM3, FBXL8, RRM2B, EPCAM, GOLGA8T, CCL16, KEAP1, SYCE1, FAM20B, SORCS1, ELOVL5, SYAP1, PRSS21, PCP4, CCDC89, PLPP5, DLAT, BHMT2, UBXN2B, SMIM31, SIX3, AICDA, DUSP28, PABPC5, ANKRD24, CAPN3, AKR1C1, GPR137B, GIGYF1, FANCF, ZNF782, LILRA2, ZNF432, ANKRD37, AKAP8, HOXD4, SLC9B2, CD1D, CCL4L2, EDC3, LEPROTL1, MB21D2, SMCO4, ERI1, DCST2, EN1, TBC1D17, AS3MT, HEMK1, SGPP2, HTR6, GPX2, AMY1A, SPRR1B, C5, TPST1, MRPS27, TRIB1, SRARP, ITFG2, TFDP1, ORC6, OR6C1, CTXND1, PIH1D1, TFAP2A, TAFA4, TMEM176B, LRRIQ4, KLRD1, SNRNP40, WDR27, ALS2, CDO1, SERPINA10, CAPZB, VMO1, TTC1, TFAP2E, TMSB15A, LENG8, NBPF26, GSKIP, HAUS5, NHLRC4, PTGES3L-AARSD1, SPDYE8, ABCA10, KMT2B, SFRP2, CBX1, ATP13A3, CSTA, ZNF316, CDK2AP1, RNF11, CHRM1, ARFIP1, MAP4K4, CD79A, TDRKH, ZNF554, BTRC, TSPAN5, POTEG, JMJD7, ACAD10, SLC35G6, LRP1B, AGT, RNF125, CD59, CMTM1, PIK3CG, OIP5, NIBAN3, SPINT2, KLF6, PLEKHH1, PRR22, ROBO3, SLC35B3, WDR7, LRP8, PM20D2, MAPK15, RBM4, PGA5, CCL21, LIPG, TNFAIP6, LRRK2, MMP17, JUN, CCL7, MRAS, CDK11B, HM13, CPNE5, CARNS1, CCDC57, OLIG3, RNF183, RGS6, ZBED8L, TXNRD1, SLC2A14, IL17RE, IL12RB2, ZNF556, NT5C1B-RDH14, PKP1, MEP1B, GOLM2, TMEM54, CCDC127, GRIN2C, PPP2R5E, INHBE, SLC5A9, WSB2, NCBP1, THEM4, ELAPOR2, CDH15, SPDYE16, TOE1, ANXA7, CCT6B, PRXL2A, SETBP1, IP6K3, CD164L2, LEPR, CBS, ZNF727, SRRM2, PCSK4, GGTLC1, LINGO4, COL25A1, TPP1, FABP2, IDO2, TRIM73, VPS37A, HSBP1L1, TRIM55, SYCE1L, PRDX1, PAX9, DPH7, EGFL8, SQLE, NQO1, KIF11, CTSW, TTC39A, REEP3, ZXDC, ZNF587B, SPDYE5, TMEM35A, PSD2, CYB5B, SPATA1, ANKAR, ZNF431, ADTRP, EXOSC3, TSLIG3A, ACTR2, SIGLEC15, CCNI2, MORN1, TOM1, TNNI3, CDCP1, AP2B1, MRPL49, TBC1D14, HNRNPH3, MROH1, LNPK, FSD1, PAPSS2, ZNF699, LRRC45, UBE2U, MFSD2B, CDADC1, ABCA4, H3C6, FOSB, FCHO1, TNFRSF10C, AP4B1, WDR82, GNB1, RNF8, PAX5, SLC15A2, SLC2A4, PLEKHG4B, GXYLT1, DGCR6, AKR1C4, NAT9, SERPINA1, GLRA2, EIF1AX, DPY19L1, AIFM2, NSUN7, FGFBP1, DCST1, TAF1B, SULT1C4, CTSL, RAB29, PRKCE, PCYT1A, GPAT4, POU2AF3, ZC3H12D, NRBP2, AP1S3, ERCC3, ZNF783, ERF, SERPINE2, EXD3, TMEM266, CKS2, THAP10, PIBF1, PGM5, RANBP17, BIRC5, H4C1, POPDC2, MED20, RBP3, PTPN9, CLCN3, JADE1, OPRK1, PIP4K2C, ITGA9, ZNF322, SDHAF2, KMT2D, ETV7, SKOR2, CSNK1A1, SLC37A1, OXER1, CLCC1, NSDHL, HLA-A, SNX12, KIFBP, ING3, PRSS54, MOCS3, DMPK, TENM3, GOLGA8Q, GPR25, ART5, CBFB, TMEM131L, SNX16, TELO2, KDM1B, FBXO48, SIRAL1, FLT4, CCNE2, ACSL4, CLDN34, TRIP13, CELF5, TSHZ3, SLC25A16, ALAS1, ANKMY1, NTNG2, NEK8, PGA4, TCEAL6, TIMM23B, TMEM268, SPIB, PRR11, CCDC92, ARHGEF4, TIMP1, RTTN, ALX3, SPON1, SLC25A21, DHTKD1, NEB, TRIM45, PLEKHB2, TMEM239, MPV17L, VAMP3, SLC5A12, CYP1B1, PEF1, IER2, RAB39A, TMTC3, HLA-DMA, SRSF8, CD3G, TMPRSS9, STOX2, LRRD1, MED19, WDR91, ACTR6, CDKN2A, CPA5, NAV3, DAGLB, LIN7C, CACNG5, GPAT2, YWHAH, TTPAL, DDB1, HABP4, NBPF11, FOXH1, GFOD2, MS4A14, SULT1A2, ZNF334, PLP1, NHLH2, PRKRIP1, DEF6, RDX, POMC, EEF1AKMT1, UNC5C, PEAR1, PHC2, LRRC42, CYSTM1, TRO, PTGER3, NAIF1, YWHAE, C3orf80, DNMT3B, CDK11A, TRIM68, PCDHGC3, GNE, MUSTN1, SPRR1A, ZNF433, ANKRD30B, FAM221B, HACD3, IL17B, HS3ST3A1, ARL4C, HOXA4, PPP1R16A, PIDD1, UQCC5, EPDR1, MYSM1, ABCF2, NUDT2, SLC22A9, GRIA1, ODAM, SPINK2, ARK2C, PEX12, FOXG1, SLC24A3, PICK1, LIG1, DNAJB13, LRFN5, RAB5C, APMAP, PALM, RNF19B, HSH2D, FBXO8, FHIP2B, ZNF251, PHF23, SNAI2, CHTF8, PRKAG2, EYA3, USB1, ANKRD18A, SZRD1, PCDHB8, PJA1, CYP2E1, DAAM1, PLXNB3, CDC25A, NT5E, AKAP17A, ACTR1A, HOXB13, CIRBP, SYCP2, GPR180, GRPR, TXLNA, PABIR1, SYN2, IPCEF1, LDHC, CDKN2B, TMEM267, NSMCE4A, LDAF1, ZNF80, ZFP42, PRRX1, SLC22A2, SLC9A6, PLCB1, SH3PXD2B, OGFOD1, MRGPRE, KIAA1549L, OTX1, RP2, RAP1A, TRIT1, EFR3A, ASXL3, TSPYL6, AASS, HLA-E, GARIN4, NOTCH4, HIF1AN, ZMAT3, NOXA1, SLC6A16, PIP4K2A, RAB7A, PHACTR1, AGPAT3, NGF, ELL3, ACP4, BUB1B, SLC6A15, TMEM213, LAMC2, CDKL4, PPP1R27, MEP1A, MSMO1, UGT8, SNX29, TMCC1, CMTM6, UBFD1, FMN1, FLT3LG, TAF8, ATG14, LSAMP, FAAH, AKR1C3, CENPT, GLE1, BEND5, ELOVL6, SLC30A3, H4C11, PHC1, SLC36A4, MTRES1, GPR19, PI15, WBP2NL, KDM8, SLC25A48, JMJD7-PLA2G4B, CSTB, PCDH10, TM6SF1, KRT23, ACAP1, ARL8B, EMC9, CA14, SNURF, ANKRD34C, GNRH2, ADCY4, BRSK2, MOV10L1, SCGB2B2, GOLGA8S, MS4A10, GOLGA8A, OR3A1, ZFY, STK3, UBAP1, KREMEN1, CETP, EEPD1, NPHS1, PLXNB1, ZSCAN25, ACOT4, AP3M2, SHANK1, ITIH1, PACS2, RPL39L, SUSD1, RNF41, CHRDL2, CDH2, PHKA2, INTS7, FAHD2B, LAG3, STK36, CSRNP1, DAXX, NRK, ATP1B4, BCL2L1, HIF3A, FCF1, FRMPD1, NBPF12, OGDH, G6PD, SF3B3, GRIN2B, FBXO5, SETD6, FKBP1B, PPP1R16B, NPIPB11, RDH5, RNF14, PBX4, BTNL9, PCDHGA11, CLMP, MICU1, ZMPSTE24, ZBTB41, CCDC116, ZNF530, TBL1X, HSPA4, GGN, NFKBIZ, ADIPOQ, NUP43, ATP2A2, ARHGEF39, IRF8, ATG7, KASH5, C8orf58, SNX10, DDX42, SMPD1, COL4A3, UTP3, SNAPC4, PRKAR1A, LMTK3, ZNF439, GOLGA8J, PPP1R36, GP1BA, TIMM10B, CCER2, FOS, OPCML, ABCC6, SDS, SOS2, HOXD1, MSN, RAB31, UBE2K, KRT1, TMEM156, NDUFAF1, ADAMTSL3, SULF2, ARHGAP6, PSMD2, ADHFE1, DNAH1, EBLN2, WDR90, UGT3A1, TMEM184B, SPPL2B, DUSP1, COL4A4, ZYG11B, CHMP4A, VDR, PGD, SFXN2, KRT79, SPATA18, AP5M1, HCST, GPATCH1, KLRC1, NEIL2, APOL2, ZNF711, ENPEP, CCDC126, SMIM29, GSDME, JAM2, TMEM119, EME2, CRBN, NBL1, LGMN, FAM167B, KRT4, TCERG1L, NKPD1, LDLRAD1, ABCD1, RPE, RNF185, MKKS, ADRA2A, FAAP100, EPC1, DCAF6, POLQ, LEMD1, RORB, PDK3, LBHD1, ZNF202, DLK1, TARS3, DTNBP1, PKM, YWHAB, UBE2L3, TRPC4, TMED6, DDTL, EDA2R, LIPH, CEP192, MICOS10-NBL1, STAC3, HEXD, HNRNPR, EIF4A1, S100A3, BBS7, VPS18, SF3B1, SH3GLB2, RTN4, ME1, SLC23A1, NTRK2, FAM161B, YIPF4, TBC1D26, MAMDC4, KCNJ2, LRRC4B, LILRA5, TWIST2, INIP, CYP4A11, A4GALT, LTB4R2, SPDYE2, GEM, WASF1, TRMT61B, FADD, KMT5C, SLC23A3, SSTR5, THBS2, PRG4, MTNAP1
Column: APHA-242-e70277-s002.xlsx-Table_S4-Age_transcripts-Gene_Symbol

Genes (601): SNCG, HEXA, KCNA1, COL9A2, GFRA3, C2orf81, CALY, OTUD7A, NSMCE4A, SLC16A5, ARHGEF39, CA4, DLGAP1, STX19, CLU, AMY1B, LHX6, DEGS2, RAB39B, CACNA1S, PTPN1, S100A13, TEX15, DOK4, IL20RB, SFTA2, KCNJ2, TIMP1, POLR3C, HSPA2, GCG, OCRL, IYD, PIWIL2, RBBP8NL, TRPV5, DGKK, SPATA22, PAXIP1, SMPDL3A, BTNL8, SERTAD2, PCDHB10, GABRA2, PCDHB6, ADGRG6, CEP63, SRSF3, PCSK1N, LRRK2, CFAP263, TMC2, FAM217A, CELA2A, DSC3, SLC51B, GPM6B, HLA-A, DDX4, CKAP5, TNPO2, CLDN3, HYAL1, CHGB, RAB3B, EIF5, DENND2B, TTLL1, BTBD1, SLC6A20, TMBIM4, ADAM28, SLITRK2, CPA5, P2RX7, POLQ, SULT2B1, SASS6, CFAP418, KCNIP1, CXCR5, FABP4, EPN3, RAB37, PJA1, CHGA, PHKG1, BCL11B, BCAS1, SSC5D, STAT4, CACNA2D3, PRSS1, SIT1, ANXA13, LRPAP1, FERRY3, FOXL1, NXNL2, XKR7, CYB5D2, SMOC1, SYT8, PHETA2, PLD3, RNF125, NKIRAS1, GPT, VSX1, FOLR1, PRR15L, SLC24A3, SGK2, SLC7A9, ZBTB2, PSPN, LYPD6B, APMAP, RPGRIP1, CD247, IGSF5, WNK1, GAST, PCBP3, GPR83, SERPINA11, WFIKKN2, AICDA, KCND3, TCEAL3, THSD7A, AMY2B, DOC2B, FGD2, FAM180B, RARRES2, JCHAIN, NENF, B3GNT3, SDC1, FUOM, CCDC8, FGFBP2, GRTP1, SHISA9, C2orf72, GARIN5A, SYN1, PSG3, TMEM176A, RRP8, NPFFR2, FABP6, FRRS1, AJUBA, IMPA2, MASP1, ZNF536, SYT11, NLRP12, IL18, BTBD9, GXYLT2, WFDC3, GJB5, POPDC1, CRELD1, MYOT, RAMP1, SFN, PCSK2, SPINK4, CPN1, KRTAP1-1, SYCN, PLP1, PHOX2B, RTN1, ARHGDIG, UGT2A3, CSTF2, PCDHA1, ABHD11, ANXA8L1, HTR2A, AKAP7, LMO7, FKBP7, SHMT1, SLC6A15, CHRM1, MALT1, UGT2B15, ID3, SYCE3, MINDY2, DECR2, POP5, CHST10, AP3M2, FSTL4, TUBA8, TIGD6, PRPS2, SLC22A9, CNGA1, RTBDN, SLC25A41, ERCC3, CNTN5, ZFP41, EYA2, PTTG1, CCDC68, GMNN, FOXE3, KLHL33, DEPDC7, NLRP7, DYNLL2, BTRC, GNAS, HSD3B7, SNX29, XPC, OLFM3, COL23A1, LIX1, CSMD3, LYPD6, CPSF1, TTC38, TCEANC2, MMEL1, FAM181B, UPK1B, CCL24, GIPC2, AMMECR1L, CA8, NR0B2, MUC21, GPR19, NMNAT2, SEZ6L2, METAP1D, NEIL2, SCG5, AMY2A, TMEM82, MYBPC1, SATB2, TF, MAB21L1, HECW2, KCTD13, SUSD1, APCDD1, BMERB1, LIN7A, SDK2, PRKN, KICS2, SULF2, ZNF287, SEMA3B, CNR1, DLEC1, CLEC10A, TXNIP, IFI44L, RNASE1, KRT4, CLDN10, PCDHA13, SSBP2, ZNF511, EZHIP, TRIOBP, UGT2B4, FUT1, CD68, ADORA2A, SWI5, HEMK2, TCF7L2, PLPP4, FGF13, SCEL, PKD1L2, VSTM5, GLS, TMEM184B, METTL16, BCL2L2-PABPN1, HEPHL1, ADGRE5, RAB3C, ANKRD40CL, SPATA45, GJB3, LSMEM2, SLC47A1, FOXA3, KIF26B, ELOVL2, MFNG, DCAKD, BMP3, GGTLC1, LRP5, ZSCAN32, ISX, PAPPA2, TNNI2, CNKSR1, SNPH, RNASE7, ZNF582, TPM1, ASPHD1, TMEM59L, TMEM266, SLC6A12, FSTL5, DDX46, FPR2, S100A4, CCM2, ATP6V1B2, ADIRF, MEP1A, BTBD18, MYPOP, MCM9, CCN5, TOX2, GLRX, FGF12, YIPF7, PLAAT1, LRRC8E, SHISA6, TXNRD3, FIRRM, ATP8B3, EIF1B, RHEX, CLDN18, RENBP, DPEP1, MTNR1B, ZNF135, CELA2B, XYLB, RGS14, PANK4, ENOX2, CHST11, NNAT, ITGA1, GPX3, CEACAM3, LLGL2, DDR2, TDRD1, ACTG2, INHA, SLC44A3, KRT8, SPINK5, TRIM29, GALE, POU5F1B, HIRIP3, DNAJC22, PDE6D, NT5C3B, KCNK2, UBE2O, FRA10AC1, SHOX, BBOX1, DSN1, ADAM29, MOGAT1, SLC24A2, CFAP53, SUSD3, MYO18B, CASQ2, ERBB3, KLF3, SLC67A1, RAB39A, VSIG10L, RAET1E, TLDC2, ASB11, AMER1, CDKN2D, QPCT, METTL6, POU2AF1, RASSF10, FRMD3, PCDHB7, CRTAC1, PELI2, NLRP11, CPNE7, IZUMO1, RUFY1, MICOS10, NPY5R, CDHR4, CCDC9B, LGALS7B, NUDT8, CDKN3, ENTPD8, PROM2, GRB7, TTR, F5, TPO, SAMD9L, MYBL2, ARPP21, GPC6, PLEKHA7, UGT2B7, LRRC19, TMPRSS11E, PEX12, PCYT1B, ADH1A, CYP2C19, TMEM108, GABRP, TP63, SLC35F1, GOPC, KCNK6, RGS4, PIGA, CCDC198, PCDHGA11, RHBDD2, RNASEK, SDF2, VGLL1, ZG16B, CCDC59, TSPAN32, CLDN34, FUT2, CYB561D2, CHODL, DPYSL3, SGPP2, GRIN2A, MSLN, TFF3, RNF138, ABCG2, SACK1E, KLHL10, ENTR1, C3orf38, TIAM1, TMC8, ZNF552, MCM8, HNRNPDL, CENPK, AMY1A, TSPAN8, DOK2, CUTC, ZNF575, DDX24, FBXO43, OPCML, ADGRG2, SNRPN, CAPN5, PLA2G4D, FBXO48, APELA, BOD1L2, CCDC50, CNTNAP2, RASAL1, CABYR, PTPRN2, NRAP, CPN2, SLC25A51, NET1, CAV2, PASK, DUSP9, MTBP, TUBB8B, SRR, NEDD8-MDP1, GAA, PDE5A, IPCEF1, ESPNL, AGR2, CARNS1, FAM110B, PLA2G1B, FXR2, NIPAL4, DRGX, EMC10, F10, LIPJ, HHIP, KLHL29, SH3BP1, GUCA2A, MPZL2, PKNOX1, HRCT1, FAM161B, RDH12, CPNE4, ST8SIA1, CSTF3, ALDH3B1, PPIE, ECEL1, CALCR, MICU1, ZIK1, NMUR1, CDH8, UBE2E2, PRPS1, INHBE, DKK3, CYLD, SELL, NOS1, RGS7BP, KIFBP, LILRB1, GALNTL6, IGSF23, CHD1L, MR1, PIK3CG, SPA17, HSPB2, RIPPLY3, INTS6, MAX, LGSN, SCN1B, PTK6, S1PR3, PCSK6, PENK, SMKR1, QDPR, OR2L13, PABIR2, CDADC1, APLP1, CD99, SERAC1, GBA3, ANKRD2, LRRN4, DENND1B, PRKCE, PNLIP, HMX2, ZNF367, PTGFR, CCDC185, FANCG, ZNF214, LSAMP, ST6GALNAC1, EVPL, NANOS3, RAD51C, XDH, SHISA3, PCSK5, ESRP2, HAUS1, BMP4, CNNM2, NIPAL2, ZSCAN18
Column: APHA-242-e70277-s002.xlsx-Table_S5-_BMI_transcripts-Gene_Symbol

Paper: PMC13401865
